Paper: PMC7348081
Gene lists read by software from the paper's tables and supplementary files (Rummagene). Names were converted to human gene symbols, whatever the organism studied; row order is not kept.

Column: Table_1.xlsx-Table_S3-Table_S3_Univariate_analysis_of_immune-related_genes_in_the_TCGA_cohort
Caption: Medical University, China. The discovery cohort consisted of 489 patients with LUAD from TCGA (**Supplementary Table S1**)  Click here for additional data file
Genes (1313): A2M, ABI3, ABI3BP, ACAP1, ACE, ACHE, ACKR1, ACKR3, ACP5, ACSL5, ACTA2, ACTN1, ACVR1, ACVR1B, ACVR2A, ACVRL1, ADAM12, ADAM28, ADAM8, ADAMDEC1, ADAMTS10, ADAMTS12, ADAMTS14, ADAMTS2, ADAMTS4, ADAMTS9, ADAMTSL2, ADAP2, ADAT1, ADORA3, ADPRH, ADRA2A, ADRM1, AEBP1, AHCYL2, AIF1, AIM2, AKAP12, AKNA, ALDH1A1, ALDH3B1, ALOX5, ALOX5AP, ANGPTL2, ANKRD17, ANKRD22, ANKRD44, ANO6, ANTXR1, ANTXR2, ANXA6, AOAH, AOC3, AP1S2, AP3B1, APBB1IP, APBB2, APLNR, APOBEC3D, APOBEC3G, APOBR, APOC1, APOE, APOL3, APOL6, AQP1, AQP9, AREG, ARHGAP15, ARHGAP18, ARHGAP25, ARHGAP30, ARHGAP31, ARHGAP4, ARHGAP9, ARHGDIB, ARHGEF15, ARHGEF37, ARHGEF6, ARID5A, ARL6IP5, ARRB1, ARRB2, ARSB, ASAH1, ASPN, ASRGL1, ASXL2, ATE1, ATP10A, ATP2A3, ATP5MJ, ATP8A1, AZGP1, B2M, BANK1, BATF, BATF2, BATF3, BCL2A1, BCL6B, BDKRB2, BEND5, BEX5, BGN, BHLHA15, BHLHE41, BICC1, BIN2, BIRC6, BMP2, BMP2K, BMPR1A, BMPR2, BST1, BST2, BTK, BTN2A2, BTN3A1, BTN3A2, BTN3A3, C16orf54, C19orf38, C1QA, C1QB, C1QC, C1orf116, C1orf162, C1orf54, C2, C3, C3AR1, C4A, C5AR1, C6orf132, C7, CACNA2D2, CALD1, CALR, CAMK1, CANX, CARD11, CARD8, CASS4, CAV1, CCDC102B, CCDC69, CCDC80, CCL11, CCL13, CCL17, CCL18, CCL19, CCL2, CCL20, CCL21, CCL22, CCL28, CCL3, CCL3L3, CCL4, CCL4L1, CCL5, CCL8, CCN2, CCN4, CCNT1, CCR1, CCR2, CCR4, CCR5, CCR7, CCRL2, CD14, CD163, CD180, CD19, CD1A, CD1C, CD1D, CD2, CD200, CD207, CD209, CD22, CD247, CD248, CD27, CD274, CD300A, CD300C, CD300LF, CD302, CD34, CD36, CD37, CD3D, CD3E, CD3G, CD4, CD40, CD48, CD5, CD52, CD53, CD58, CD6, CD69, CD7, CD72, CD74, CD79A, CD79B, CD84, CD86, CD8A, CD8B, CD93, CD96, CDC42SE2, CDH11, CDH3, CDH5, CDKL5, CEACAM19, CEACAM21, CELF2, CERKL, CHAC1, CHIT1, CHN1, CHRD, CHRDL1, CHST2, CIITA, CILK1, CILP, CISH, CLCF1, CLEC10A, CLEC11A, CLEC14A, CLEC3B, CLEC4A, CLEC4E, CLEC5A, CLIC2, CLIC3, CLIC5, CLIP3, CLMP, CLOCK, CLTB, CMKLR1, CMPK2, CNFN, CNRIP1, COL10A1, COL11A1, COL12A1, COL14A1, COL15A1, COL18A1, COL1A1, COL1A2, COL3A1, COL4A1, COL4A2, COL5A1, COL5A2, COL5A3, COL6A1, COL6A2, COL6A3, COL8A1, COLEC12, CORO1A, COTL1, COXFA4L3, CPA3, CPED1, CPNE5, CPVL, CPXM1, CR2, CREB1, CREB3L1, CREBL2, CREBRF, CRISPLD2, CSF1, CSF1R, CSF2, CSF2RA, CSF2RB, CSF3R, CSGALNACT2, CST7, CTF1, CTHRC1, CTLA4, CTSB, CTSE, CTSK, CTSL, CTSO, CTSS, CTSW, CTSZ, CX3CL1, CXCL1, CXCL10, CXCL11, CXCL12, CXCL13, CXCL16, CXCL2, CXCL3, CXCL5, CXCL8, CXCL9, CXCR3, CXCR4, CXCR6, CYBA, CYBB, CYFIP2, CYP1B1, CYP27A1, CYRIA, CYSLTR1, CYTH4, CYTIP, DAAM2, DAB2, DACT1, DACT3, DCBLD1, DCHS1, DCN, DDI2, DDR2, DDX60, DENND1C, DENND2A, DENND6B, DERL3, DHRS1, DHRS9, DIPK2B, DIXDC1, DLC1, DLL4, DMKN, DMXL2, DOCK10, DOCK11, DOCK2, DOCK4, DOCK8, DOK1, DOK2, DOK3, DPEP2, DPP8, DPT, DSP, DUOXA1, DUSP16, DUSP4, DYSF, E2F5, EBI3, ECM2, ECPAS, EDNRA, EDNRB, EFEMP2, EFTUD2, EGF, EGFR, EHD2, EMCN, EMILIN1, EMILIN2, ENG, ENO3, ENPEP, ENPP2, ENPP4, ENTPD1, EP300, EPCAM, EPOR, EPS8, EPS8L1, EPSTI1, ERAP1, ERAP2, ERCC6L2, ERN1, ERP27, ESAM, ETS1, ETV3, ETV7, EVI2A, EVI2B, EVPL, F13A1, F2R, FABP3, FAM107A, FAM168A, FAM171B, FAM78A, FAP, FAS, FBLN2, FBLN5, FBN1, FBP1, FBXL7, FBXO6, FCER1A, FCER1G, FCGBP, FCGR1A, FCGR2A, FCGR2B, FCGR2C, FCGR3A, FCGRT, FCN1, FERMT2, FERMT3, FGD2, FGD3, FGD5, FGF7, FGL2, FGR, FIBIN, FICD, FILIP1L, FKBP11, FKBP7, FLI1, FLT1, FLT4, FLVCR2, FMNL1, FMNL3, FMOD, FN1, FNBP1, FNDC1, FNIP2, FOLR2, FOXP3, FPR1, FPR3, FRZB, FSCN1, FSTL1, FSTL3, FUCA1, FYN, FZD4, GAB3, GALM, GAS7, GASK1B, GATA2, GATA3, GATM, GBGT1, GBP1, GBP2, GBP4, GBP5, GFRA3, GGT1, GGT5, GGTA1, GIMAP1, GIMAP2, GIMAP4, GIMAP6, GIMAP7, GIMAP8, GIT2, GJA4, GJA5, GJB2, GJB3, GLIPR2, GLIS3, GLRX, GLT8D2, GMFG, GMIP, GMPR, GNA15, GNAI2, GNG11, GNG2, GNG7, GNGT2, GNLY, GNS, GPC6, GPR132, GPR137B, GPR157, GPR171, GPR183, GPR34, GPR4, GPR65, GPR84, GPRIN3, GPSM3, GREM1, GTF2A1, GUCY1A1, GYPC, GZMA, GZMB, GZMH, GZMK, GZMM, H2AC8, H3C10, HAPLN3, HAVCR2, HCK, HCLS1, HCST, HECW2, HEPH, HERC6, HERPUD1, HEYL, HFE, HGF, HIC1, HIPK3, HK3, HLX, HMCN1, HNMT, HPGD, HPGDS, HS3ST1, HS3ST2, HSD11B1, HSD17B14, HSH2D, HSP90AA1, HSP90AB1, HSPA12B, HSPA1A, HSPA1B, HSPA2, HSPA4, HSPA5, HSPA6, HSPA8, HTRA3, HVCN1, ICAM1, ICAM2, ICAM3, IDO1, IFFO1, IFI27, IFI35, IFI44, IFI44L, IFI6, IFIH1, IFIT2, IFIT3, IFIT5, IFITM1, IFITM3, IFNAR1, IFNAR2, IFNGR1, IFNGR2, IFNLR1, IGFLR1, IGSF6, IKZF1, IKZF3, IL10RA, IL10RB, IL11RA, IL12RB1, IL13RA1, IL15RA, IL16, IL17RA, IL17RB, IL18, IL18BP, IL1B, IL1R1, IL1RAP, IL1RN, IL20RA, IL21R, IL23A, IL24, IL2RA, IL2RB, IL2RG, IL32, IL3RA, IL4I1, IL4R, IL6, IL6R, IL6ST, IL7, IL7R, INHBA, INHBB, INMT, INPP5D, IQGAP2, IRAG1, IRAG2, IRF1, IRF4, IRF7, IRF8, IRF9, ISG15, ISG20, ISLR, ITGA1, ITGA11, ITGA4, ITGA5, ITGA8, ITGA9, ITGAL, ITGAM, ITGAX, ITGB1, ITGB2, ITGB7, ITGBL1, ITM2A, JAK2, JAK3, JAM2, JAM3, JMY, JSRP1, JUP, KCNA3, KCNAB2, KCNE4, KCNJ8, KCNK6, KCNN4, KCTD12, KDR, KIAA1549, KIF21B, KIT, KITLG, KLHDC10, KLHL23, KLHL6, KLRB1, LAD1, LAG3, LAIR1, LAMA2, LAMA4, LAMC2, LAMP5, LAMTOR2, LAP3, LAPTM5, LAT2, LATS1, LATS2, LAX1, LCK, LCOR, LCP1, LCP2, LDB2, LEPR, LGALS2, LGALS9, LGI2, LGMN, LHFPL2, LIF, LIFR, LIG3, LILRA5, LILRB1, LILRB2, LILRB3, LILRB4, LIMD2, LIMS1, LIPA, LMOD1, LMTK2, LOXL2, LOXL3, LPL, LPXN, LRP6, LRRC15, LRRC17, LRRC25, LRRC32, LSP1, LST1, LTB, LTBP2, LTBR, LUM, LY86, LY96, LYL1, LYN, LYPD3, LYVE1, LYZ, MAN1A1, MAN1A2, MAN1C1, MAOB, MAP1LC3C, MAP3K2, MAP4K1, MAP7D1, MARCO, MBNL3, MCEMP1, MCOLN2, MEAK7, MED13, MED13L, MEDAG, MEF2C, MEOX2, MET, MFAP3, MFAP4, MFNG, MGAT4A, MGAT5, MGP, MICAL2, MICB, MILR1, MITF, MLPH, MMP1, MMP12, MMP14, MMP2, MMP9, MMRN1, MMRN2, MNDA, MPEG1, MPP1, MR1, MRC1, MRGPRF, MRPL27, MRPL55, MRPS12, MRPS21, MS4A1, MS4A4A, MS4A6A, MS4A7, MSR1, MSRB3, MVP, MX1, MXD1, MXRA8, MYCT1, MYEF2, MYO1F, MYO1G, MYO7A, MYO9A, MZB1, N4BP2, N4BP2L1, NCF1, NCF2, NCF4, NCKAP1L, NCOA2, NDNF, NFAM1, NFATC2, NFKB2, NFKBID, NFKBIE, NFYA, NFYB, NFYC, NHLRC2, NID2, NKG7, NLRC3, NLRC4, NLRC5, NMI, NOD2, NOTCH4, NR1H3, NRP1, NRROS, NT5E, NTM, OAS1, OAS2, OAS3, OASL, OGFRL1, OLFML1, OLFML2B, OLFML3, OLR1, OSCAR, OSM, OSMR, OTULINL, OVOL1, P2RX4, P2RX7, P2RY10, P2RY11, P2RY13, P2RY14, P2RY8, P4HA3, PADI2, PAFAH1B2, PAG1, PAM16, PARM1, PARP12, PARP14, PARP15, PARP9, PARVG, PATZ1, PCDH12, PCDH17, PCDH18, PCED1B, PCOLCE, PCYOX1L, PDCD1, PDCD1LG2, PDE4B, PDGFA, PDGFB, PDGFC, PDGFRA, PDGFRB, PDGFRL, PDIA3, PDZK1IP1, PDZRN3, PEAK1, PECAM1, PFDN2, PIK3AP1, PIK3CG, PIK3R5, PIK3R6, PILRA, PIM2, PIP4K2A, PKIB, PKP3, PLA1A, PLA2G2D, PLA2G7, PLAAT4, PLAC9, PLCB2, PLCL2, PLEK, PLEK2, PLEKHN1, PLEKHO1, PLEKHO2, PLIN3, PLVAP, PLXDC1, PLXNC1, PLXND1, PML, PMP22, PNMA2, PODN, POMK, POSTN, POU2AF1, POU2F2, PPL, PPM1H, PPM1M, PPP1R13L, PPP1R16B, PPP1R9A, PRAM1, PRELP, PREX1, PRF1, PRKAR2A, PRKAR2B, PRKCB, PRKCQ, PRKG1, PROCR, PROM1, PRRX1, PSAP, PSMB10, PSMB8, PSMB9, PSMC1, PSMC2, PSMC3, PSMC4, PSMC5, PSMC6, PSMD1, PSMD10, PSMD11, PSMD13, PSMD14, PSMD2, PSMD3, PSMD4, PSMD5, PSMD6, PSMD7, PSMD8, PSME1, PSME2, PSME3, PSTPIP1, PTAFR, PTGDS, PTGER2, PTGIR, PTGIS, PTPN22, PTPN6, PTPN7, PTPRB, PTPRC, PTPRJ, PTPRM, PUS10, PVR, QPRT, RAB20, RAB37, RAB42, RAB8B, RAD23B, RAD54L2, RAI2, RAMP3, RAPGEF2, RAPGEF6, RARRES2, RASAL3, RASGRP3, RASL12, RASSF2, RASSF3, RASSF4, RASSF5, RASSF6, RBM38, RBP5, RC3H2, RCAN2, RCN3, RCSD1, RECK, REL, RELB, RENBP, REST, RFTN1, RFX5, RFXANK, RFXAP, RGL1, RGS1, RGS5, RHOD, RHOH, RHOJ, RIF1, RIGI, RIMKLA, RIN1, RIN3, RNASE1, RNASE2, RNASE6, RNF125, RNF166, ROBO4, ROCK2, ROR1, RPS6KA4, RSAD2, RTKN2, RTP4, RUNX3, S100A16, S100A2, S100A8, S100A9, S100B, S1PR1, S1PR4, SACK1A, SALL2, SAMD9, SAMD9L, SAMHD1, SAMSN1, SASH3, SBNO1, SCARF1, SCARF2, SCEL, SCIMP, SCN7A, SCUBE3, SDC2, SDCBP2, SDS, SDSL, SEC24A, SEC24D, SECISBP2L, SECTM1, SELENBP1, SELL, SELP, SELPLG, SERINC5, SERPINA1, SERPINE1, SERPINF1, SERPING1, SFMBT2, SFN, SFRP2, SFTPB, SH2B3, SH2D1A, SH2D2A, SH2D3C, SHE, SHFL, SIGLEC1, SIGLEC10, SIGLEC14, SIGLEC7, SIGLEC9, SIRPB2, SIRPG, SIT1, SKAP1, SKIC3, SLA, SLA2, SLAMF6, SLAMF7, SLAMF8, SLC11A1, SLC15A3, SLC17A9, SLC25A45, SLC29A3, SLC2A5, SLC34A2, SLC45A3, SLC49A3, SLC7A7, SLCO2B1, SLIRP, SLIT2, SLIT3, SMAP2, SMIM1, SMPDL3B, SNAI3, SNED1, SNRPF, SNTB1, SNX20, SOD3, SON, SP100, SP110, SP140, SPAG4, SPARC, SPARCL1, SPATA13, SPI1, SPN, SPOCK2, SPON1, SPRY1, SRGN, SSC5D, ST3GAL2, ST3GAL5, ST3GAL6, ST6GAL1, ST8SIA4, STAB1, STAC3, STARD13, STARD8, STAT1, STAT4, STAT5A, STK17B, STK33, STRN, SUCNR1, SULF1, SULT1C2, SULT2B1, SUSD3, SYNE1, SYT11, SYTL3, TAFA5, TAGAP, TAOK1, TAP1, TAP2, TAPBP, TAPBPL, TASL, TBC1D10C, TBCEL, TBXAS1, TCIRG1, TCN2, TEK, TENT5B, TENT5C, TESC, TFEC, TGFB1, TGFB2, TGFB3, TGFBI, TGFBR1, TGFBR2, TGFBRAP1, TGM2, THBS1, THBS2, THEMIS2, THY1, TIE1, TIGIT, TIMM50, TIMP2, TIMP3, TIPE2, TLR1, TLR4, TLR5, TLR7, TLR8, TM4SF18, TM6SF1, TMC8, TMEM106A, TMEM119, TMEM140, TMEM150B, TMEM156, TMEM170B, TMEM176A, TMEM176B, TMEM200A, TMEM204, TMEM273, TMEM47, TMEM79, TNFAIP6, TNFRSF10A, TNFRSF10B, TNFRSF10C, TNFRSF10D, TNFRSF11B, TNFRSF12A, TNFRSF14, TNFRSF17, TNFRSF18, TNFRSF1A, TNFRSF1B, TNFRSF25, TNFRSF4, TNFSF10, TNFSF12, TNFSF13, TNFSF13B, TNFSF15, TNFSF8, TNFSF9, TNIK, TNS3, TOX, TPSAB1, TPSB2, TRAF1, TRAF3IP3, TRANK1, TREM1, TREM2, TRIM21, TRIM22, TRPC4AP, TRPV2, TSHZ3, TSPAN11, TSPAN4, TTC21B, TUBA4A, TUBB6, TYMP, TYROBP, UBA7, UBD, UBE2L6, UBR1, UBXN1, UBXN11, UCP2, UHMK1, ULBP2, UNC13D, UNC93B1, UQCC2, USP12, VAMP5, VASH1, VAV1, VCAM1, VCAN, VEGFA, VEGFB, VEGFC, VGLL3, VIM, VMO1, VNN2, VPREB3, VPS37D, VSIG4, VSTM4, VWF, WARS1, WAS, WDFY4, WIPF1, WNT2, XAF1, XKR8, ZAP70, ZBTB10, ZCCHC24, ZDHHC20, ZEB1, ZEB2, ZKSCAN1, ZKSCAN8, ZMYND15, ZNF185, ZNF521, ZNF620, ZNF671, ZNF827

Column: Table_1.xlsx-Table_S4-Table_S4_The_immune-related_genes_in_gene_module_signatures; Table_1.xlsx-Table_S5-Unnamed_1
Caption: Medical University, China. The discovery cohort consisted of 489 patients with LUAD from TCGA (**Supplementary Table S1**)  Click here for additional data file
Genes (374): A2M, ACAP1, ACKR3, ACSL5, ACTN1, ACVR2A, AKAP12, AKNA, ANKRD44, ANTXR2, AOC3, APOC1, ARHGAP15, ARHGAP18, ARHGAP25, ARHGAP30, ARHGAP9, ARHGEF6, ARRB1, ARRB2, ATP8A1, BANK1, BEND5, BEX5, BIN2, BTK, BTN2A2, C1orf116, C1orf162, C7, CACNA2D2, CARD8, CASS4, CAV1, CCDC69, CCL17, CCL3L3, CCR2, CCR4, CD180, CD1D, CD2, CD300C, CD300LF, CD302, CD37, CD4, CD5, CD52, CD53, CD6, CD69, CD74, CD84, CDH3, CEACAM21, CERKL, CHAC1, CHRDL1, CIITA, CISH, CLEC14A, CLEC3B, CLEC4A, CLIC5, CLMP, CLTB, COL4A1, COL4A2, COL6A1, COL6A2, CPA3, CPED1, CPXM1, CREBRF, CSF2RB, CTF1, CTLA4, CTSL, CTSZ, CXCL5, CXCR6, CYFIP2, CYP27A1, CYRIA, CYTH4, CYTIP, DAAM2, DENND1C, DHRS1, DIXDC1, DLC1, DOCK10, DOCK2, DOCK4, DOCK8, DOK1, DOK2, DOK3, DPEP2, DYSF, EGFR, ENPP4, ENTPD1, EPS8L1, EPSTI1, ERN1, EVI2A, EVI2B, FAM107A, FAM78A, FBP1, FCGRT, FCN1, FGD2, FGD3, FGR, FLI1, FNIP2, FRZB, FSCN1, FSTL3, FUCA1, FYN, FZD4, GAB3, GAS7, GGTA1, GIMAP1, GIMAP6, GIMAP7, GIMAP8, GIT2, GJB2, GJB3, GMFG, GMIP, GNG7, GPC6, GPR34, GPR65, GUCY1A1, HCLS1, HEPH, HERPUD1, HGF, HK3, HLX, HMCN1, HNMT, HPGDS, HSP90AA1, HSPA2, HSPA4, HVCN1, ICAM3, IGSF6, IKZF1, IKZF3, IL10RA, IL11RA, IL16, IL1RAP, IL3RA, IL6R, IL6ST, INMT, IQGAP2, IRF4, IRF8, ITGA4, ITGA5, ITGA8, ITGA9, ITGAL, ITGAX, ITGB1, JAM2, KCNA3, KCNAB2, KCNK6, KCTD12, KLHL6, KLRB1, LAD1, LAIR1, LAMA2, LAMC2, LATS2, LAX1, LCP1, LCP2, LDB2, LIF, LIFR, LILRB3, LIPA, LMOD1, LOXL2, LPXN, LST1, LTBR, LY86, LYL1, LYPD3, MAOB, MAP4K1, MCEMP1, MCOLN2, MEAK7, MEF2C, MEOX2, MFAP4, MGAT4A, MGP, MMP14, MNDA, MPEG1, MR1, MS4A1, MS4A7, MXD1, MYO1F, MYO9A, N4BP2L1, NCF4, NCKAP1L, NDNF, NFAM1, NFATC2, NFKB2, NID2, NLRC3, NLRC4, NMI, NT5E, OAS1, OAS2, OAS3, OLFML2B, OSCAR, OVOL1, P2RY10, P2RY13, P2RY8, PAFAH1B2, PARP15, PARVG, PDGFB, PECAM1, PIK3CG, PIK3R5, PKIB, PKP3, PLAC9, PLCB2, PLCL2, PLEK, PLEK2, PLIN3, PLXNC1, PLXND1, POU2AF1, PPM1M, PPP1R13L, PPP1R16B, PRAM1, PRELP, PRKAR2A, PRKCB, PROCR, PSMC1, PSMC4, PSMC5, PSMD11, PSMD2, PSTPIP1, PTGDS, PTGIS, PTPN6, PTPRC, PUS10, PVR, RAD23B, RAI2, RAMP3, RAPGEF6, RASSF2, RASSF4, RASSF5, RCAN2, RCSD1, RELB, RFX5, RFXAP, RGL1, RGS1, RHOD, RIN1, RNASE1, RNF125, RNF166, RPS6KA4, S100A16, S100A2, S1PR4, SACK1A, SAMD9, SASH3, SCARF1, SCIMP, SCN7A, SDCBP2, SELENBP1, SELP, SERPINE1, SFN, SFTPB, SLA, SLC34A2, SLC49A3, SLIT3, SNAI3, SNX20, SOD3, SPARCL1, SPATA13, SPN, SPRY1, ST3GAL6, STK17B, STK33, SULT2B1, SYNE1, TAGAP, TAP1, TAP2, TASL, TBC1D10C, TBCEL, TEK, TENT5C, TFEC, TGFBI, TGFBR2, THEMIS2, TIPE2, TLR4, TLR7, TLR8, TM6SF1, TMEM170B, TMEM273, TNFRSF10C, TNFRSF14, TNFRSF17, TNFRSF1A, TNFSF12, TNFSF13, TNIK, TPSB2, TRAF3IP3, TRIM22, TTC21B, TUBA4A, TUBB6, UBA7, UBXN11, VEGFC, ZEB2, ZKSCAN8, ZMYND15, ZNF185, ZNF671
